Source: Rummagene, which extracts columns of genes from supplementary tables. Genes are given as human symbols even where the study used another organism, and not in the table's order.

Genes (5): STAT3, PTEN, TLR4, HDAC4, CXCR6
Column: ijms-23-05254.nxml--Signaling_Pathways
Caption: power. Other microarrays and their role in CVD complications in RA are detailed in **Table 2**  miRNAs and their role in RA-CVD complications. Constrictive pericarditis (CP); rats group raised 8 weeks (CP-8W); 16 weeks group (CP-16W); normal group (N); Toll-like receptor 4 (TLR4); protein kinase B (Akt); the phosphatase and -tensin homolog (PTEN); signal Transducer And Activator Of Transcription 3 (STAT3); apoptosis Regulator (BCL2); bcl-2-like protein 4 (bax); fibroblast-like synovial cells (FLS); cardiac microvascular endothelial cells (CMECs); lipopolysaccharide (LPS); matrix metalloproteinase-3 (MMP-3); Interleukin-1 (IL-1 β); vascular endothelial growth factor (VEGF); matrix metalloproteinase (MMP-9); vascular smooth muscle cells (VSMCs); histone deacetylase 4 (HDAC4); nuclear factor erythroid 2-related factor 2 (Nrf2); sirtuin 2 (Sirt2); kelch-like enoyl-CoA hydratase-associated protein 1 (Keap1); heme oxygenase 1 (HO-1); pulse wave velocity (PWV); erythrocyte sedimentation rate (ESR); C-Reactive Protein (CRP); Disease Activity Score (DAS/DAS28); carotid intima-media thickness test (cIMT); the α-chemokine receptors (CXCR); lower (↓); raised (↑)TLR4PTEN-AktSTAT3UnknownPTENHDAC4STAT3CXCR6PI3K/ AKT

Paper: PMC9101033
